Gene lists read by software from the paper's tables and supplementary files (Rummagene). Names were converted to human gene symbols, whatever the organism studied; row order is not kept.

Genes (13): CRAMP1, DCAF4L2, FAT1, HELZ2, HHIPL1, IL1B, JARID2, MMP3, OR51V1, PCDHGB7, PNPLA7, RHOBTB1, SLC38A4
Column: oncotarget-09-35394.nxml--Unnamed_1
Caption: MHC-II genotyping indicated that the patient is homozygote for HLA-DRB**1**  List of predicted epitopesPeptide names42C5orf60CRAMP1LDBC1DCAF4L2FAT148HELZ2HHIPL1IL1BJARID253MV(V/A)VAELLSMKIPNSMMP3OR51V1PCDHGB758RHOBTB1SLC38A4PNPLA7

Genes (47): ADAMTS13, ADAMTS15, ADGRB3, ANKRD42, CADPS, CCT7, CKAP5, CLMN, COL16A1, CRAMP1, DCAF4L2, DCST2, EXTL3, FASN, FAT1, GABRG2, GALNT15, GLIPR1L1, HELZ2, HHIPL1, IL1B, IL6R, IRF4, JARID2, KLHL8, KRT39, MMP3, MUC16, NIN, OR51V1, OR6N2, PCDHGB4, PCDHGB7, PCK1, PNPLA7, PRUNE2, RAP1GAP2, RGS3, RHOBTB1, SLC38A4, SUN1, SYK, TERB1, TIA1, TNRC18, TRPV5, ZNF408
Column: oncotarget-09-35394-s002.docx-0-Gene_name
Caption: them, 442 were somatic tumor specific mutations, and 50 of these being missense mutations (**Supplementary Table 1**)

Paper: PMC6226040
